Source: Rummagene, which extracts columns of genes from supplementary tables. Genes are given as human symbols even where the study used another organism, and not in the table's order.

Genes (2221): FAM216A, FOXH1, BBIP1, GNB4, ABHD1, NCKAP1, APC, ENDOG, CSDE1, APOBEC4, RBM12B, ZKSCAN4, IGFL2, VIL1, CREG1, GNE, CENPO, BDP1, UBE2D4, CAPN2, JSRP1, B3GNT5, XPO5, TOMM7, RHOQ, BRD7, H1-4, MRPS18C, LAMA5, GTPBP1, TELO2, NFE2L3, VPS35L, H1-3, RPS3A, PSMG4, RASGRP1, TRMT5, RAD9B, FAM120AOS, LARS1, ADCY7, ZNF793, WNT2B, FEZ2, SLC4A8, FBXW12, POU5F1B, LRTOMT, PRR15L, STAG1, STRN4, SLC25A26, ORC3, CCDC157, HNRNPAB, RAB14, CALHM1, NRN1, MAB21L2, BASP1, CTR9, PALLD, SETD6, GASK1B, TMEM184A, RIGI, UQCC2, BCL2L14, ZBTB4, DTNBP1, MRAP, ZFYVE16, XRCC3, CFAP126, ITGB1BP1, NKTR, RBBP4, TMC6, SLC5A2, ZSCAN32, LAMA2, FNTB, CALML4, CSKMT, AP3S1, STARD10, SCUBE3, PTX3, CSPP1, PRKRA, FRMD4A, NUDT3, PIK3C2A, GBX2, PLEKHG4, GLT8D1, ANO7, TBCE, BNIP3L, CDHR5, SPRTN, SPIN2A, FBXL19, NKX6-2, FUT2, PMP2, GALNT10, TSPYL1, OXNAD1, SEC13, DGCR8, CFAP410, PPP2R2A, LRRC37A2, ATG7, TM6SF1, CTNND1, TIGD5, SLC22A23, SLC38A1, MDH1, JMJD1C, HNRNPA2B1, MITD1, HDAC7, GPR152, AARS1, SPG11, DNAJC4, ACVR2A, GPATCH11, PSMA7, ANKRD9, CRLF1, DNAJC24, DNAJC21, ZNF276, ENO3, OR10J1, RUVBL1, PTOV1, NDUFAF3, ERVK3-1, PIGA, ARFGAP2, COPS8, COG1, CYSTM1, TOR1AIP1, RPS6KL1, CYFIP1, MPHOSPH8, RPL35, SMARCC2, WDR12, SEC61A2, TPPP, SUGT1, LRRC8B, MTFR1L, POLR2L, ERCC1, TSPAN4, RNF152, EIF4A2, PCNX1, MT-CYB, TCTN1, PLCB1, PLEKHG6, OVCH1, RNF169, FAM184B, PIK3R3, FAM178B, ZNF646, GSE1, ANKFY1, ANKHD1, DGKE, DLGAP1, MMEL1, CFAP92, GCSAM, MLF2, PHYKPL, SNX10, PTMA, CCDC77, CBY1, ANKRD36, CERS2, MGST2, NEXN, CYFIP2, PAPSS2, CACNB2, UBR3, LHFPL2, TRMT112, B4GALT3, ARMC5, RER1, CDIP1, USP34, KIF11, PLD4, CEP85L, ERCC6L, KCNMB3, ZNF76, CKS2, SLC26A1, ALDH6A1, CCDC159, AKAP13, TTI2, SCAP, ANP32E, CCT3, QTGAL, UBL3, PIGC, DNM1L, SCIMP, TP53I11, RORA, SGSM1, EEF1AKMT3, SUPT7L, MT-ND5, RIC8A, RABGEF1, GRIN3A, KLHDC2, CBX5, SNAI3, EIF4E, PPT1, SNAPC5, GAPVD1, MAPT, BEST1, NIP7, RHOBTB2, CDC25C, ARHGAP31, SLC23A1, ACOT2, UBN1, MYEOV, TTL, CCDC80, FAXDC2, SDR39U1, FANCL, SNF8, FUCA2, SKA3, UQCC3, MAML3, LGALS1, PAPLN, SERINC5, MOCS2, MAP1B, GSAP, DDX24, LPAR3, UCHL5, EVA1B, TFIP11, TMEM50A, ZNF3, TP53BP1, TREX1, PLCE1, TTC33, C1orf35, GMPR2, ERP44, FAN1, PHLDA1, SREBF1, MXRA8, POLR1E, SERPINB1, RNF123, CAPN12, RABEP1, CTNS, HDAC1, AXL, ARHGAP45, ZNF397, GPATCH4, ACO2, WDR26, MAPKAPK5, KCNIP4, EML6, BORCS6, DOT1L, KIF26B, MC1R, GLCE, SLC35E2B, ACOT13, ARID1A, PNMA8B, ITPR1, DESI1, PLEKHJ1, ZNF710, C15orf62, DNTT, CSTPP1, SLC24A5, EPB41L4A, EMC3, SUPT20H, FANCI, C22orf23, RAP2C, NEFH, SLFNL1, ORMDL2, AGO4, RBM5, RNF24, GPR68, UTP23, TTPAL, SMIM1, ACBD4, PRMT6, ANGPTL7, LDLRAD2, RPL10A, ATP5MF, FAM186B, SENP8, KLHL29, TEKTIP1, DDTL, EXOSC9, GTF3A, PROSER3, HNRNPH1, LRP2BP, BBS5, LGALS8, ZSCAN29, MRPL19, MMACHC, NR1I2, LTC4S, ADTRP, MTA2, MPP7, COMMD5, GCFC2, ATXN2, SDR42E1, RPL7, CNPY4, LARP1, FBXL3, MAN1B1, DOCK2, IRF2BP2, OGG1, ADO, RAB36, YPEL4, CDH5, PKMYT1, TSPAN31, RBM4B, SFI1, SMCO3, FICD, SLC9A7, SERF2, DALRD3, ELK3, DONSON, ZSWIM8, XPO7, PRPH2, CD180, C1orf52, LPP, TGFB3, SPRN, GCC1, PDE8B, ZNF790, CP, CYP51A1, PRKAG2, THAP3, PMFBP1, RAD1, SEC14L2, RAPH1, PIGL, CCDC196, WSB2, SLC12A4, FAM168A, GSN, OR51A7, USP6, L3HYPDH, EIF2B2, IDI2, FOXD2, CALCOCO2, RTL1, ZNF66, ARIH2, CCDC18, PLEKHG7, DMAC2L, PUS10, RAB23, ARHGEF33, NKAPD1, RPS6, ESPN, SLC2A12, RPL9, PDGFRL, RAB30, UHRF1, PTCD3, RAB26, ZKSCAN8, CLOCK, CRYZ, PCBP2, MIF4GD, BNIP2, NRIP2, GLS2, TSSK4, MEPCE, MR1, SNAPIN, PEX5L, TAPBPL, NPB, CEBPZOS, BUB1B, OSBPL8, SLC43A2, MKI67, SPATA6, CBLN3, MRPS25, GDI2, PDE4D, MT-ND4, ENTPD5, RSPH10B2, NFATC2, CARHSP1, GNPTG, TASOR2, SERP1, CACYBP, LRRC75A, DCAF7, ETFDH, CRLF3, CSNK1G2, CPM, TIMM8B, LEMD3, SHLD2, CHERP, SMPDL3A, CENPN, MTX1, SPDYE2B, GLTPD2, NDUFB9, RHOF, SFRP5, TLR10, DYNLT2, GRB10, PAK4, CARM1, CHKA, DNAAF1, TCP11L1, ANKRD12, RHOB, AGFG2, ZFP91, SRPRB, GPR37L1, ZNF263, SLC25A34, EXT1, TCHP, PDCD4, HAVCR1, PROX2, PVR, EIF5A, CSRNP2, KANSL1L, FILIP1, CRMP1, BMPR2, TBC1D23, ESRP2, SH2D4A, SPTLC3, KIF1B, DDAH1, CCAR2, OGN, TBC1D8, CCDC78, RMP64, SACK1D, SRR, CDH12, MYO1E, RPS14, CISD3, BCL2, PDK2, CRBN, STRADA, ZSCAN30, IDH1, DMTF1, MINDY2, ARPC2, SLC27A1, PALS1, MAD1L1, CAPN7, RFFL, DND1, MT-ND4L, AKAP19, TWNK, NELFCD, DUSP4, DGLUCY, ALX3, EXOC3, CORO1A, SPAG4, SLC13A4, SPDYE2, VPS9D1, CCNE2, TEX2, DIS3L, TRIM52, TBL1X, RELA, RPL13A, ZBTB37, ZNF181, SH2B3, CLCN2, TRAF3IP3, NPHP3, NOP16, PITPNA, STX4, KCNJ13, ABCC11, CLDN5, MAVS, NEIL1, MEF2C, MAP3K15, CGGBP1, SCRG1, GNAO1, MTERF2, SERINC4, DNM3, CLCC1, PLCD1, ATG10, RNF32, CCNK, MMS19, NUDT13, PCSK6, BRD3, THUMPD3, NID2, TUBA4A, IQGAP2, AMT, LRRTM2, PLCH2, FHOD3, VGLL4, CENPV, LOXL3, HOXA10, PSIP1, SEMA6A, SATL1, SBF2, SLC31A1, CEMP1, PPP1R12B, UBXN6, CLTC, SMARCA5, KCNV2, LOXL2, FANCM, DUSP16, SHOC2, KIF3B, ANGPTL4, SYNE1, AP3M1, ZNF575, TRAPPC2, ASB6, LUZP1, EME2, SEMA4D, PGM3, ZHX3, DCAF10, PSMD6, KHNYN, SIRPD, WDR38, PRSS48, SLC7A6OS, ARF6, MAP1LC3B, ZNF728, MTFR1, NCOA7, C14orf93, RNF213, SETMAR, KCP, EIF2S2, ATP5IF1, BACE2, SNRPD3, RPS27, QRFP, KMT2B, TMEM135, PTCD1, SAMD11, PDE6B, NME1, METTL23, MYSM1, TPM4, UTP20, FOXK2, SELENOM, STT3B, MCC, SPG7, CTBP2, NUTM2D, LCTL, ASPHD2, PIGF, DIAPH2, HARS1, INTU, UGGT2, HIF1A, HDGFL3, TAF10, ELK4, CCDC90B, MAMDC4, B3GALT9, TIFA, DNAJB7, ENOSF1, CLDN2, DNAJC19, SCYL3, SHOC1, KATNAL2, KIRREL3, BRAT1, KCNG2, PLLP, CKMT2, JADE1, COX20, VDAC2, MYCBP, MKLN1, HMGA1, TOMM70, ETFRF1, NHSL3, SRPX2, OGFRL1, VCF1, DHFR, KAT5, MTSS1, SAMD14, PYCR1, EFHC1, TMOD1, PLTP, TMEM123, PDE6D, SYT11, CASKIN1, PTPN2, GNPDA1, CENPB, BMP2K, GSK3A, NAA38, FAR2, GPRIN1, TGOLN2, FAM149B1, CXCR3, IAH1, NECTIN2, IL11RA, MFN1, PUSL1, FILIP1L, SBF1, CLK3, ANKRD30BL, HSP90AA1, DDX41, ANKHD1-EIF4EBP3, SMC1B, TMEM253, GALT, LDHB, LEP, RUNX1, CEP57, SLC9A5, COL4A2, SAXO1, BRD3OS, XIRP1, PSMA1, FAM227B, PRR29, TUBGCP6, CCNG1, IGF1, DIPK1B, GLRX2, PTRHD1, SLC4A5, DNAJC3, FSD2, FNDC9, PPL, VOPP1, STAT1, DUSP6, GLRX, SETDB1, SERPIND1, FAM161B, PSMB7, TOP6BL, FAM221B, CNNM1, EIF4A3, TIPE2, PTPN18, UNC45A, GCC2, CRTAP, NFIX, SLC51A, STK17A, NCOR1, HNRNPU, LRRN3, RDH5, TOMM34, CLDN14, OGFOD2, KIF20A, MUC5B, CCDC73, C6orf62, RNPEPL1, IL15RA, HSBP1L1, FSIP1, POLR1G, EP300, WNT4, INTS5, HSPA4L, ZNF224, LRRC24, ORC4, MT-ND3, MSTO1, INPP5F, SLC5A9, TMEM164, TTF2, ITFG1, PCSK1, KIAA1671, ETFBKMT, RAB40A, PCGF3, TMEM41A, AGPAT2, SOX15, POMGNT1, TADA1, ENTPD1, MGAT1, NKIRAS1, MAP3K13, TMEM231, PANK2, GAREM1, ARL6IP4, FAM91A1, PCDHGA10, DNAH17, SMARCB1, KBTBD4, CCDC27, SCN10A, GP1BA, MBNL1, ANKRD6, NTMT1, NUMA1, C1orf56, MOB1A, JMJD8, WTAP, KCNJ6, ZNF891, HAS3, OR1L6, TIPE1, BCAN, MEI4, CD163L1, GADD45GIP1, DPCD, DNAH10, NUDT6, SYTL4, IL1B, RAB15, CTPS2, TOP1, SCMH1, ART4, TRAPPC8, DIMT1, CXCR5, AMZ1, BCO2, TMEM140, TMEM53, CENPS-CORT, POLG, PXN, NUDCD2, POLR3E, RAD9A, INTS8, PROCA1, XRRA1, KNOP1, HNRNPA1, MXD3, TICRR, CTNNB1, MCPH1, GPR18, PLIN4, FNDC8, PCDH12, IL18BP, SLC30A8, VTI1B, CHPT1, SMIM33, GNPDA2, ZRANB1, PATE4, B3GALT2, CERS5, TOM1L1, SREK1, EFEMP2, TRRAP, GGA2, CALM2, EML3, CLVS1, PRPF40A, CFAP97, CPNE2, UBE2G1, NFE2L2, NCAPG, BMP8B, HIC1, TMEM139, RO60, CALD1, BLTP2, RIOX2, TUBB6, COL18A1, CBL, PAM, GSPT1, GJA3, KDM5D, BCAT1, HSPH1, MT-CO2, TTC19, DENND4C, FGF2, FAM185A, CABLES2, LRRC57, TVP23A, DPH1, TOB2, ZNF7, LIPE, COL10A1, SYDE1, PALMD, ATL1, UBE3B, TFPI, NRDE2, INO80D, TRIM44, CARMIL2, SYT14, ZSCAN16, CNIH2, SYCP3, TP53I3, FBXO33, CENPP, ADAMTSL4, VASN, HAGHL, IQCK, EMILIN1, DPF3, ILK, ABCB9, TRMT2A, CAPS, HYI, SORBS1, PAX8, PAQR4, TUT1, NOTCH2, TRIM25, RPS27A, BBS4, MBNL3, CCDC121, NIT1, SLBP, ZC3H13, CFAP70, CCDC88A, GOLM1, LRR1, CLDN10, SFT2D2, PBLD, PUS3, ATXN1, NSG1, SMAD3, ACP1, ATG16L2, HEXIM1, SPG21, NOD1, TRHR, SNX21, WNK4, ADGRA2, GJA4, METTL5, TCEAL4, SLC71A1, C12orf76, GPRASP3, SULT1B1, ZNF687, CRYBG3, KCNF1, HSP90AB1, CREB3, EZH2, LONP2, ACOT7, TOP2A, TRIM13, MAP6D1, MRPS12, ATL2, YAP1, ADAMTS2, MYNN, TYW1, IGFBP7, SEC23A, TINF2, ZBED5, KDR, CDK13, NME9, TSSK3, IL7, CRELD1, RNF10, HEATR1, INSYN2A, ARID1B, KLHL26, SPDYA, PSMB10, HIRIP3, PERM1, HIPK2, NHLRC2, IGSF6, MGST3, PRKAR1A, LHFPL5, EIF4ENIF1, DNASE1, ZBED4, CIITA, GPLD1, PABIR1, DNAAF8, MTERF4, MRPL43, TSFM, ARPC1B, NR4A2, BRF2, MORF4L1, NUP188, AFG3L2, PRPF39, SPCS1, MLLT11, IRF1, SMPD4, MYOZ3, MTMR7, LCA5L, VASH1, ABCE1, DRC2, MXI1, FTSJ3, PVRIG, UTS2, NDUFB4, UPF2, HTR2B, GPATCH2, GON4L, RAI14, ZNF549, AK2, CDC42SE2, C17orf75, CRIM1, POMZP3, TRNT1, SLC9C2, COPS6, DERL3, ASTE1, DYNLL1, FHL1, CDK19, POLR3H, LGALS3, AKTIP, GPRASP1, GRIN3B, BCO1, C1orf122, FHIP2A, CCDC167, ZSCAN2, KIAA1614, ZNF233, PHACTR2, SRSF3, NEK4, FBXL2, SNAP23, FAAP20, DSE, CDKL1, NR1I3, ANAPC1, LPAR6, VPS4A, DHRS1, SLC39A9, ANKRD54, CMTM7, ADGRF3, PAFAH1B2, RPL28, TKFC, LAMB1, CFLAR, SIK2, PDE3A, EEF1D, AIDA, HADHA, RNF170, NUDT21, ZNF80, TES, OMG, SRSF9, GNG12, MAGI3, ADSS2, CANX, BID, SCAF11, CLSPN, CASP8, BEX3, CHRNA3, CSTF3, PDZD7, PPIL2, ZNF654, CCNL1, RNF146, NMNAT2, DR1, REV1, RBPMS, RAB40B, PGCKA1, RPS17, CFAP119, ARL17A, TOR1B, FXR1, RIPK3, SPSB3, ZNF302, LCOR, RYR3, TPT1, CTSB, IMPG1, FZD4, NABP1, HARBI1, NUP88, SUSD5, SNX32, SPNS2, TTC21A, PMCH, HOXD3, EMILIN3, MAPK10, RNF167, PPP1R13B, ARHGAP30, CFAP73, DOP1A, PPID, DIS3, EID2, IFT52, TARBP2, EXOSC8, DHX32, TMCO1, NAT10, BAIAP3, ZNF341, SMURF1, SCARA3, PTPMT1, NAV2, ACAD11, CD37, ZDHHC2, HSD3B1, SPATA1, U2AF2, ACAT1, NUDT17, RASGRP3, MAT2A, CYB5D1, LHX4, C4orf33, YEATS2, MAP7D1, ASB18, ZNF347, PIAS1, WDR48, RNASEH2C, DRC11, NUP62, PIK3IP1, CPEB2, PAQR3, YIPF2, CD302, MSANTD4, GSDME, KMT2A, RELL2, MMP19, ZC3H12A, KCNS1, MYH9, CALHM2, KAT2B, TMEM192, ALK, GJD3, GPR137, SPATA21, SLC18A2, MYH10, ZNF324, WDR73, CATSPERH, NPC1, RNF113B, MYL6, HTR1B, PSMC3IP, EDAR, EIF4EBP2, CNNM2, CXCR6, COTL1, CSRP2, DNAJC17, ARLN, CYREN, TMEM120B, KLHL33, JMJD7-PLA2G4B, CLEC14A, ARG1, OTUD4, UEVLD, MCM3AP, SYNGR2, ZRANB3, PKM, PARP11, PPP1R15B, ACYP2, SLC48A1, CINP, PLCG1, UTY, NHP2, HFM1, PDCD6IP, SPATA31H1, CABYR, VIM, HACD4, ABR, CEP68, BCCIP, MCUB, SNRPF, KPNA1, AMN, ENDOU, JAG1, MSH6, LRP8, SBDS, PDE5A, CDK2AP1, OMD, TBC1D31, DDX3X, MALSU1, SDCCAG8, HSD17B1, LSR, IMP3, LOX, CMTM6, EEF1A1, PRKD3, PLEKHM2, ZNF585A, ANKMY1, FLG, KRT18, LYRM2, ZNF135, RECQL, SLC22A5, ZNF469, CMC1, ARPC4, CFAP157, KIAA0319L, ASCC1, ABI2, MAP3K12, RFXANK, SRA1, VPS54, HOXB3, ZBTB48, ZNF497, ARR3, NAXE, PSMC5, RIC1, TMEM45B, CCNI2, HMOX2, ABHD14A, BCAS4, SQLE, CES2, ERVW-1, UBE2O, ZBTB32, PDZD9, ERO1B, CPEB3, NME7, RAVER2, ST3GAL6, UBE2D3, PPME1, CLN5, USP54, OSBPL9, POLR1C, DISP2, TRMT10C, PRKAA1, NRP1, GDF9, ZNF772, PHC1, OR1L3, PTPRJ, NEK6, TRAPPC14, KLHL20, RAP1A, TACR1, TRMT44, ZNF814, NFYB, ACO1, GCNT1, TMEM79, VWF, GTF3C3, TSC2, NOXO1, FBXL22, NPRL3, NIT2, BMPR1A, FSIP2, PCNX4, SPINDOC, NUTM2E, ITFG2, HRAS, COQ6, SLC5A10, YBX1, CSNK1D, LACTB, THRA, MT-ND1, ATG4B, TACSTD2, DEPDC4, KATNAL1, TXNDC5, CEP295, IQGAP1, GATC, C1orf216, CCDC85B, KDM1A, GREB1L, TOX4, PPOX, ABCC1, CLDN20, DLD, ADCY5, IPPK, RGL4, HOXA13, FGF1, UPF3A, MYRIP, RGS3, PRSS23, MED31, ADAM17, CAST, MT-ND2, PPP2R5A, SMAD2, DUOX1, DYNLT4, XYLB, NUTM2A, SHMT1, SYNC, CCDC198, JOSD1, PHKG1, BCL2L12, CCNI, GNPNAT1, SPDYE16, GGCX, SIAE, CIBAR1, RAB1A, OSGIN1, IFT70A, RPP38, PCGF2, C20orf204, ATP2C2, NIBAN2, EMILIN2, EDDM13, ARSG, FAM20A, TEX10, MORC4, SYNPO, MRNIP, WDR33, MICALL1, LYSMD4, ACSM3, SPOUT1, HHIP, B3GAT2, NQO2, ITPR3, TBCD, C11orf58, CREB1, CLCF1, RIPOR3, DOC2A, CNOT7, CDC14B, TCP1, RETREG3, RGMB, TATDN1, SERHL2, C1orf105, GPR137C, XYLT2, NT5C1B, RYR2, TTC22, ST7L, PRSS37, RPL31, MIA3, FARP1, TAS1R3, ZNF41, RBBP7, SMAD9, RAP1GDS1, ISYNA1, CNOT11, LRRC37A, ATP5F1B, MCRIP2, SET, ZNF592, FRMD5, MYLK, MGAT4B, BCL10, ANKS1B, TSLIG1, CETN3, EXOC1, SLC16A4, ZNF506, CIRBP, SRRM5, RCE1, AP3D1, CABP7, MMP24, STARD5, ERMP1, POLD4, CCDC92, RPL36AL, FSCN2, TMEM220, ANKRD34B, PPP1R14B, RFC5, COL6A6, ALKBH4, RBM4, YPEL1, CHEK1, RMND5B, ASB14, STARD9, NAP1L1, BAZ2A, CORT, TIGD6, OSMR, TPST2, PXK, VCL, HRNR, BACE1, RANBP1, SPOCK1, DAGLB, PITPNM3, CAV2, PROB1, FIRRM, ALG1, DEK, NDUFAF7, PC, MLANA, PEX14, ZC3H18, H3-3B, ST13, TUBGCP4, ARL6IP1, RSPH10B, EIF4G2, GPR22, ARRDC1, ATP6V1C2, CCDC85C, STAMBPL1, TIAM2, TMEM221, ROBO3, TTLL3, RTL5, SNX22, AWAT1, IQCH, PRR7, RBBP6, CCDC181, MRPS22, RCC2, MZT2B, NAP1L5, TTN, ZNF784, QKI, TRIM67, ZNF529, SFT2D3, NUTM2B, TXNDC17, COA1, MAK16, CDC42SE1, ALG12, ZBTB5, KLC1, HBP1, GPR183, PHIP, C7orf57, MYH11, DDX46, CNTD1, TMEM266, SLC2A3, RSPH9, MEA1, SUMO1, HMGN1, ANKZF1, ACAT2, PDZD2, NFAT5, RFTN2, DLEC1, GINM1, RBMS2, PCCB, KHDC1, DNAH11, PEX26, PLA2G4B, SLC16A5, UFD1, B3GNT9, ANKRD37, ARG2, STEAP4, PTGER1, METTL25B, PDXDC1, C22orf39, SVIL, MTSS2, ANKRD28, KMO, TMEM150A, ZBTB8A, CKS1B, GPSM2, RBM25, OXER1, TBCB, LRSAM1, LYRM1, KCNH4, CMTR1, COPS2, AP4S1, MSL1, ASB11, NF1, DCAF13, RMDN3, TXNL1, COX15, DGKD, TMED1, ASF1A, NR2C2, ZMAT2, ANKRD13A, NAIP, PSMD7, RRBP1, CIDEB, MAMDC2, STYX, DCBLD2, TLCD3A, TAX1BP1, GK3, CNPY2, BCL7A, FANCA, ERVFRD-1, MARCKS, HK2, C2orf68, SRP19, ANGPTL6, DDHD2, ACAP1, UBP1, AHNAK2, BTBD2, MTRFR, CARD8, SNRK, PLPP5, ADA, FLRT1, MEGF11, LNX1, ADCY3, CEACAM19, DCAF6, CD151, ERAP1, OAZ2, PRUNE2, ZNF552, DDX49, PHACTR1, EIF4A1, RFTN1, COG8, OSBPL3, FAM3A, PRSS54, SLC39A13, GLRX5, PDE7A, PPHLN1, ZSWIM1, NEMF, EIF4EBP3, KLRB1, EYS, MIA2, CHPF2, ZNF30, RUNX2, GPER1, SLC7A6, RIOK3, IFT54, MICOS13, DLG2, DCLRE1C, RAB24, MTRF1L, SMG6, FSTL3, ALOX12, ADAM15, MTMR2, MSANTD3, GCHFR, SLC25A15, OPA3, IL12RB2, KPNB1, SMC5, ITGA6, PNPLA6, PPP2R3A, RASA1, CYP3A5, SPARCL1, SLC3A1, BAIAP2L1, ADNP, TRIM59, CUL9, SHE, SLFN14, NSD2, ALDH1L2, DUS4L, B3GNT4, YWHAZ, MED17, ADGRG2, DLGAP2, SERAC1, ANXA4, DNHD1, TRAF3IP2, VN1R1, FAM219B, PLAT, GAB2, TUBA1A, POFUT4, CYB561D2, CCPG1, GZF1, MAPK6, TREH, EME1, MOV10, SMARCD3, RNF214, CAMK1, MT-CO1, ATP5PB, ORAI2, DIDO1, SMPD3, KMT2E, DEGS2, STAG3, EIF2AK4, C1orf167, DRC3, BLCAP, DARS2, TRAPPC13, IL17RB, NLRC3, CCDC97, FOXP1, PLEKHG1, LCORL, NEURL2, TMEM213, PTRH2, CAV3, RAN, RDH14, NUDT4, GMDS, INTS11, FAM177A1, CYB5D2, PLCD4, PDAP1, CEP250, CC2D2A, CD5, GPS2, CCSAP, SPA17, LTO1, AK4, H2BC18, MED26, PHC2, PHPT1, RXFP4, MRPL20, GPR39, ZFHX3, TMEM134, RPS27L, CDT1, EIF2AK1, CSTF2T, SZT2, ACSBG1, FMNL3, KBTBD7, EPN2, ZNF623, TMEM263, TEX9, KCNRG, FBXO11, GPS1, AKAP12, TSR1, GIT1, FGF14, USP35, LGALSL, EEF1B2, MXRA7, SLC19A1, ACADVL, ACOT8, TIMM22, ENO4, TMEM8B, DYNC1LI1, SH3D19, PICALM, PPP1R16B, EFCAB10, BAG2, PINK1, KRR1, FEN1, RPS10-NUDT3, CALR, DSTYK, MACF1, AGBL5, NUDT5, ARFIP2, SNRNP25, LANCL2, ARL17B, PTPN14, SRSF11, ICA1L, SULT1C2, VPS13A, NCBP1, KCNJ16, TUBB1, SMAD4, HOMER3, ZEB1, IL17D, TMEM69, HOGA1, TRIM14, GMPPB, UBA5, MPI, CDH23, SPATA31G1, WAC, STK24, NSRP1, ARPC5L, RBFOX3, POGK, TLR4, MFSD2B, SRRD, MISFA, PYROXD1, TSSK6, KMT2C, LBHD1, ABHD16B, PITPNM2, NHS, EIF3I, ASPN, COG5, SLC35E4, UBE2A, MDN1, ETNK2, TMEM39A, ECT2L, WDR55, PRMT1, TRIM17, LIN7A, ZNF79, FKTN, THAP9, NAPEPLD, GLOD4, KCTD4, PLPPR3, ANKRD61, GDF11, UTP14A, BRAF, ZACN, TMX3, HIGD1B, LRRC4, ANKRD27, CLBA1, GLIPR1, UBE2R2, RBM7, RPL11, DNMT1, SRRM2, LIMD2, HEBP2, DUSP28, TONSL, LOXL4, ZBTB7A, SAR1B, PTMS, ZNF674, TYW5, MSMP, DCAF8, CAMK4, KCNC1, CYP20A1, DNM1, RP1L1, RILPL1, SLC16A3, PRPF38A, GALNT11, RAD23A, DHRS7B, EMC1, CCNH, FAM222B, NKAIN2, SPEN, CCNC, TUBA1B, LBX2, MAK, RTRAF, ARF1, REXO1, GLUL, DAXX, KCTD12, ATF5, RBL2, HMGN2, PCK2, FRMD3, CARD9, PDC, SPAG1, GPR17, SMURF2, FIZ1, SBSPON, PSPN, ARHGEF2, SLC60A1, DNAJC14, FCHSD1, SWT1, SGPP2, FAM162A, TCAF2, NUCKS1, PAX9, ZDHHC8, DIPK1A, VANGL1, NEB, PRPF40B, UTP18, RPS28, METTL15, RANBP2, CELF3, C6orf120, ADGRL1, B4GALT7, ECM2, HDAC5, TRIM41, GJA1, TOE1, L3MBTL2, BLTP3A, C3orf49, AP1G2, STXBP5L, MRPL16, SCNN1B, ANGEL2, FEM1B, STUB1, HPR, EVI2B, RNF6, SPDYE3, RALB, NECAB1, SLC25A19, FADS1, DSP, SCP2, SESN3, ANKH, HDLBP, ACKR4, H2BC15, ABITRAM, PACS2, MAP1A, NEK8, GINS3, PFKM, PCGF1, FANCC, APLP2, LRRC34, RPGRIP1, EEF2KMT, MTMR10, FHIP2B, LRRC41, MZT2A, S100A1, KCTD20, MLST8, CCDC200, CD2BP2, TXLNG, ATP8B1, RPL5, TXNRD2, PATE3, ARFGEF1, ZNF446, DENND2D, FAM13A, RBM39, MIP, FRMD6, GCNT7, CYSLTR1, VRK2, NNAT, SSRP1, THOC1, MT-CO3, OTUB2, MLX, CORO1B, USP53, UBXN11, DNMBP, PALM, THAP2, MCF2L2, ACRV1, MET, DAZAP2, TADA3, PKD2L2, ZC2HC1C, MFSD11, SPATA46, APPL2, ELAC2, MYO5A, ABHD2, PAFAH1B1, ZNF544, PRKCZ, NDUFB10, DCUN1D3, STEAP1B, SNED1, KCNAB1, SCD, ACAP2, CFAP36, NCAPD3, CFAP43, UNC5C, EML5, NDUFB2, GCKR, PYM1, FKBP15, NFIA, LGI2, OR13D1, CH25H, SNRNP35, SNAP47, PDHX, USP8, ZNF235, TCF7, SLC50A1, BOP1, TANC2, DNAJC1, DMPK, MRPS16, NPM1, CC2D1B, PEX10, OAZ3, FUT8, ABRAXAS1, SIRT2, PDCD2, ZNF433, ZIC5, FIP1L1, HNRNPDL, TMEM138, CTNNAL1, OSGIN2, ARHGEF39, CEP290, ZNF628
Column: EMBJ-40-e107134-s001.xlsx-Sheet3-Unnamed_1; EMBJ-40-e107134-s001.xlsx-Sheet1-Unnamed_1
Caption: candidate‐AC008440.2 was significantly enriched (P‐value‐5E‐5) with respect to IgG pulldown (Fig 5B and Dataset **EV4**)  Dataset EV4  Click here for additional data file

Paper: PMC8327952
